Paper: PMC4058022
Gene lists read by software from the paper's tables and supplementary files (Rummagene). Names were converted to human gene symbols, whatever the organism studied; row order is not kept.

Column: oncotarget-05-2499.nxml--Gene
Caption: We further investigated the targets of miR-506-3p/miR-1**2**  Changes of expression for the 10 predicted targets of the miR-506-3p/miR-124-3p family induced by miR-506-3p and miR-124-3p overexpressionShown are the gene name and the fold change of mRNA expression levels (miRNA mimic vs. control) induced after 24 h transfection with (1) miR-506-3p mimic and (2) miR-124-3p mimic. *, Shown are average expressions detected by multiple probes in the microarray(1) miR-506-3pCDK4STAT3CEBPAPMLRARGBDNFTHRBRHOQSHC3AHR
Genes (10): PML CDK4 AHR RARG SHC3 BDNF RHOQ THRB STAT3 CEBPA

Column: oncotarget-05-2499-s002.xlsx-Supp_Table_2-Suppl_Table_2_Genes_identified_as_regulating_neuroblastoma_differentiation_by_IPA_analysis
Caption: further investigated the 5 miRNAs in additional neuroblastoma cell lines with different genetic backgrounds (**Suppl. Table 1**)
Genes (47): CDKN1A STAT3 IGFBP5 EGFR THRB NCAM1 ATM CEBPB PML CDC42 APP RARG ARHGAP32 BDNF THRA SHC3 HMGB1 ESR1 NME1 CEBPA NRTN NPM1 IGF1 RHOQ KCTD11 DDIT3 ECT2 TGFA AHR NFKBIA BMP2 ATP2C1 TGM2 IGF1R GDNF NDN MYBL2 NGF JUN IGF2 PLAT NTRK2 CCND1 NTRK1 CDK4 HNRNPA2B1 TSC2
